Paper: PMC7127815
Source: Rummagene, which extracts columns of genes from supplementary tables. Genes are given as human symbols even where the study used another organism, and not in the table's order.

Column: dddt-14-1319.nxml--Formula_Number
Caption: The detailed results of this test are shown in (**Table 2**)  The Entrapment Efficiency, Particle Size Measurement and Zeta Potential Values of the Prepared Proniosomal FormulaeF1F2F3F4F5F6F7F8F9F10F11F12
Genes (10): F12, F10, F5, ATP5PF, F3, F9, F2, F8, F7, F11
